Paper: PMC9292941
Gene lists read by software from the paper's tables and supplementary files (Rummagene). Names were converted to human gene symbols, whatever the organism studied; row order is not kept.

Column: NPH-232-1750-s004.xlsx-Fatty_acids_beta-oxidation-Enzyme_abbreviation
Caption: of photosynthesis‐related genes. Cytosolic glycolysis in Nitzschia Nitz4 is similar to photosynthetic diatoms (Table **S4**)  Table S4 Annotation and localization of carbon metabolism genes in the genome of Nitzschia sp. Nitz4  Click here for additional data file
Genes (6): CAT ACAA1 SLC25A20 ACOX1 HADH ACADSB
